Paper: PMC4890516
Gene lists read by software from the paper's tables and supplementary files (Rummagene). Names were converted to human gene symbols, whatever the organism studied; row order is not kept.

Column: 13293_2016_80_MOESM1_ESM.docx-0-ACAN
Genes (16): COL2A1, COMP, CTNNB1, CXCL8, DKK1, DKK2, ESR1, IL10, IL1A, IL1B, IL6, IL7, PDIA3, VDR, WNT3A, WNT5A

Column: 13293_2016_Article_80.nxml--Unnamed_0
Caption: Synovial fluid composition differed between men and women patients (Table **4**)  Levels of inflammatory cytokines measured in synovial fluidHGFIFN-α2IL1αMMP-1MMP-2MMP-7MMP-9MMP-12MMP-13SCFSCGF-βTGFβ1TGFβ2sGAGGRO-αIL2αIL3IL12p40IL16LIFMCP-3M-CSFMIFMIGTNF-βTRAILβ-NGFCTACKIL18IL1βMMP-3MMP-8SDF-1α
Genes (18): CCL27, CCL7, CXCL9, HGF, IL16, IL18, IL3, KITLG, LIF, MIF, MMP12, MMP13, MMP2, MMP3, MMP7, MMP8, MMP9, TNFSF10
